Paper: PMC5974050
Source: Rummagene, which extracts columns of genes from supplementary tables. Genes are given as human symbols even where the study used another organism, and not in the table's order.

Column: fphys-09-00496.nxml--Gene
Caption: Table **2**  Primers used in quantitative real-time PCR analysisCCND1CDK4CDK6CCNE1CDK2CCNACCNB1CDK1p21BaxCaspase 3Caspase 9Bcl-2GAPDH
Genes (11): BCL2 CCNA2 CCNB1 CCND1 CCNE1 CDK1 CDK2 CDK4 CDK6 GAPDH TCEAL1
